Gene lists read by software from the paper's tables and supplementary files (Rummagene). Names were converted to human gene symbols, whatever the organism studied; row order is not kept.

Genes (19): TOMM6, CD276, NTSR1, CDH13, KCNE3, PCDH1, OLFM4, SERPINA5, LSAMP, GOLM1, VASN, ACAN, SLC2A9, CNTN1, CLU, LRG1, ICOSLG, COL6A1, SCARB2
Column: ijms-25-07005.nxml-Table_2-Gene

Paper: PMC11241500
